Paper: PMC7926235 (part 1 of 3)
Gene lists read by software from the paper's tables and supplementary files (Rummagene). Names were converted to human gene symbols, whatever the organism studied; row order is not kept.

Column: EMBR-22-e49651-s005.xlsx-IRF2BP2_kd-GeneSymbol
Caption: total, approximately 5,200 genes show a significant change (> 1.5‐fold, FDR < 0.05, Dataset **EV3**)  Dataset EV3  Click here for additional data file
Genes (2280): AAK1 AAMP AASDH AASDHPPT AATF ABCA1 ABCA8 ABCB6 ABCC3 ABCC5 ABCG2 ABHD15 ABHD18 ABHD2 ABHD4 ABL1 ABL2 ABLIM3 ABR ABRACL ABT1 ACADSB ACCS ACKR5 ACLY ACO2 ACOT2 ACTA2 ACTMAP ACTR10 ADAM10 ADAM15 ADAM19 ADAM23 ADAMTSL5 ADAP2 ADARB1 ADAT2 ADCY6 ADGRG6 ADGRL1 ADRA2C AFAP1 AGA AGMAT AGO1 AGO2 AGO3 AGPAT1 AGR2 AHCYL2 AHNAK2 AIDA AIMP1 AIMP2 AK5 AKAP1 AKAP12 AKNAD1 AKR1C3 AKT2 ALDH1A3 ALDH1L2 ALDH3A1 ALDH3B1 ALDH6A1 ALG1 ALG10 ALG10B ALG13 ALG3 ALKBH6 ALKBH7 ALKBH8 ALOX12B ALPK3 ALPP ALX1 ALYREF AMD1 AMOTL2 AMPD2 ANGEL2 ANKH ANKRD1 ANKRD13C ANKRD16 ANKRD28 ANKRD37 ANKRD40 ANKRD50 ANO4 ANTXR1 ANTXR2 ANXA4 ANXA8 ANXA9 AP1G1 AP1M1 AP1S1 AP2A1 AP2A2 AP2M1 AP4M1 APBB1 APC APEH APH1B API5 APMAP APPBP2 AQP3 ARFGAP2 ARG2 ARHGAP1 ARHGAP31 ARHGAP32 ARHGAP42 ARHGEF10 ARHGEF25 ARHGEF39 ARID1A ARID4A ARIH1 ARK2C ARK2N ARL3 ARL6IP1 ARL6IP5 ARL6IP6 ARMC1 ARMC6 ARMCX3 ARMCX5 ARMCX6 ARNT ARPC1A ARPC1B ARPC2 ARPP19 ARRDC3 ARRDC4 ARSD ARSJ ARV1 ASAH1 ASAP1 ASB13 ASB8 ASCC1 ASCC2 ASF1A ASF1B ASH1L ASH2L ASIC1 ASNSD1 ASPM ATF1 ATF6B ATG2B ATG9A ATIC ATL1 ATL3 ATN1 ATOSB ATOX1 ATP10D ATP11C ATP1A3 ATP1B2 ATP2B1 ATP2B4 ATP6AP2 ATP6V1A ATP6V1C1 ATP7A ATP8B4 ATP9A ATRAID ATRX ATXN1 ATXN7L3 AXIN2 B2M B3GNT5 B3GNT9 B4GALNT1 B4GALT4 BACE1 BAD BAG2 BAK1 BAZ2B BBS9 BBX BCAT2 BCKDK BCL2L11 BCL7A BCL7C BCL9 BCOR BDH2 BDKRB2 BEND3 BEND6 BEX2 BICRAL BLACAT1 BLTP2 BLTP3A BLVRB BMAL1 BMP1 BMP2K BMP4 BMP6 BMP7 BMP8B BMPR2 BNC2 BNIP3L BOD1 BOD1L1 BOLA1 BPNT2 BRCA1 BRCA2 BRI3BP BRIX1 BSG BST2 BTD BTRC BUB1B BUB3 C10orf88 C11orf71 C12orf75 C1QTNF6 C1orf21 C1orf52 C1orf56 C21orf91 C2orf69 C3 C3orf80 C4orf33 C6orf47 CA11 CA13 CA5B CAB39L CABLES1 CABLES2 CACNA2D1 CACNA2D2 CACNB2 CACNB3 CACNB4 CACNG6 CALD1 CAMSAP2 CAP2 CAPN15 CAPN2 CAPN5 CAPRIN2 CASC3 CASTOR2 CBLB CCDC138 CCDC18 CCDC186 CCDC25 CCDC51 CCDC59 CCDC69 CCDC71 CCDC77 CCDC90B CCDC92 CCN5 CCNA2 CCNB1 CCNB1IP1 CCNDBP1 CCNE2 CCNG1 CCNJ CCNL1 CCNT1 CCNY CCT4 CD151 CD164 CD276 CD2AP CD320 CD40 CD46 CD47 CD68 CD81 CD82 CD9 CD99 CDC20 CDC25C CDC45 CDC50A CDC5L CDC7 CDCA2 CDCA7 CDCA7L CDCA8 CDCP1 CDH10 CDH24 CDH5 CDIN1 CDIPT CDK1 CDK16 CDK17 CDK18 CDK2AP1 CDK2AP2 CDK4 CDK5RAP2 CDK8 CDKAL1 CDKN2A CDKN2B CDKN2C CDR2 CDS2 CDV3 CEBPG CELF2 CENPA CENPF CENPH CENPK CENPM CENPO CENPP CENPU CENPW CEP126 CEP290 CEP55 CEP63 CEP78 CEP97 CETN3 CFAP418 CGAS CHCHD4 CHD3 CHD9 CHML CHMP5 CHPF CHPF2 CHRAC1 CHST11 CHST15 CIB1 CIB2 CILK1 CIP2A CIRBP CITED1 CITED2 CITED4 CKAP2L CKAP4 CKLF CKM CKS1B CLCN4 CLCN5 CLCNKA CLDN7 CLIP4 CLNS1A CLOCK CLSPN CLSTN1 CLTC CLU CLYBL CMBL CMTM8 CNEP1R1 CNN3 CNNM2 CNOT10 CNOT9 CNPY3 CNPY4 CNTFR CNTNAP3 COBLL1 COG1 COL1A1 COL4A2 COMMD10 COPB2 COPRS COPS7A COPS8 COQ10B COQ2 COQ5 COQ8A CORO1B CORO1C CP CPA4 CPEB2 CPNE1 CPNE3 CPNE8 CPVL CR2 CRAT CREB1 CREB3 CREB3L2 CREBBP CREG1 CREM CRISPLD1 CRLF3 CRTC3 CSKMT CSNK1G3 CSNK2A3 CSRNP1 CSRP1 CSRP2 CTAG2 CTH CTPS1 CTSA CTSB CTSD CTSF CTSH CTTNBP2 CUTC CWC25 CXCL14 CXCL3 CXCR4 CYB5D2 CYB5R1 CYB5R3 CYFIP2 CYLD CYRIB DALRD3 DAP DAPK1 DAZAP2 DBF4 DBN1 DBNL DCAF10 DCAF11 DCAF12 DCAF6 DCAF8 DCAKD DCK DCP2 DCPS DCTD DCTN3 DCUN1D3 DCUN1D4 DDAH2 DDHD1 DDIT4L DDOST DDX17 DDX18 DDX31 DDX52 DDX60 DEAF1 DEDD DENND5A DENND5B DEPDC1 DESI1 DESI2 DGAT1 DGKA DHCR24 DHFR DHRS2 DHRS3 DHRS7 DHX33 DIO2 DIPK1A DLG5 DLX1 DLX2 DMXL1 DMXL2 DNA2 DNAAF9 DNAJC18 DNAJC27 DNAJC3 DNAJC8 DNM1L DNTTIP2 DOCK11 DOCK4 DOLK DOLPP1 DONSON DOP1A DOT1L DPCD DPH2 DPH6 DPH7 DPY19L3 DRAP1 DSC2 DSC3 DSCC1 DSEL DST DSTYK DTNB DTYMK DUS2 DUSP12 DUSP9 DYM DYNLL2 DYNLT2B DYNLT3 DYRK1B DZIP1 E2F1 E2F5 E2F7 EBAG9 EBLN2 ECI2 EDN1 EDNRA EEF1A2 EFCAB7 EFNA4 EFNA5 EFR3B EGFL7 EGFR EHD2 EHF EIF1AX EIF2AK3 EIF2B5 EIF2S3 EIF3E EIF3J EIF4A2 EIF4EBP2 EIF5A ELF3 ELFN1 ELFN2 ELK3 ELL2 ELOVL1 ELP6 EMC1 EMC10 EMC2 EMC6 EML1 EMP2 EMP3 EMSY ENTPD7 ENTREP3 EOGT EPB41 EPCAM EPHA5 EPHB2 ERAP1 ERCC6L ERG28 ERGIC3 ERI1 ERLEC1 ERMARD ERO1B ERP29 ERRFI1 ESCO2 ESYT1 ETAA1 ETFDH ETNK2 ETNPPL EVC EVI5 EXOSC5 EXOSC6 EXOSC8 EXT2 EYA4 F11R F3 FA2H FABP3 FADS2 FAM111B FAM114A1 FAM120C FAM135A FAM13B FAM168A FAM171A2 FAM171B FAM20B FAM217B FAM219A FAM220A FAM222B FAM229B FAM76B FAM8A1 FANCA FANCB FANCI FAP FASTK FASTKD1 FASTKD5 FAT4 FBLN1 FBN1 FBRS FBXL17 FBXL4 FBXO16 FBXO21 FBXO4 FBXO5 FBXO8 FBXW5 FBXW7 FCHSD1 FCN2 FDFT1 FDPS FEN1 FERMT2 FGF12 FGFR1 FGFR4 FGFRL1 FHL2 FIGN FKBP14 FKTN FLNA FLNC FLOT2 FLT3LG FNBP4 FNDC3A FNDC3B FNDC4 FOXB1 FOXC1 FOXJ3 FOXK2 FOXN3 FOXO4 FRAS1 FRG1 FRMD8 FRRS1 FST FUNDC1 FURIN FUT8 FXYD5 FYCO1 FZD10 FZD3 G3BP1 GAA GABARAP GABRA3 GAL GALE GALNS GALNT1 GALNT18 GALNT2 GALNT5 GALNT7 GALT GAR1 GAREM1 GART GAS2L3 GATA3 GBA2 GBF1 GBP3 GCAT GCH1 GCLM GCNT4 GDAP2 GDE1 GDPD5 GEMIN5 GEN1 GGCT GGCX GGH GGT5 GIGYF1 GIMAP2 GINS4 GIT2 GKN2 GLB1 GLCE GLI2 GLIPR1 GLMP GLP2R GLRX3 GLS GLT8D1 GLTP GMPPA GMPR GNAO1 GNB2 GNG12 GNG7 GNPAT GNS GOLGA2 GOLGA3 GOLGA6A GOLGB1 GOLM2 GOLPH3L GORASP1 GPAT3 GPBP1L1 GPD2 GPLD1 GPN3 GPR153 GPR157 GPR180 GPR37 GPR87 GPRIN3 GPX8 GRAMD1A GRAMD2B GRIN2D GRINA GRN GSR GSTM3 GSTM4 GTF2A1 GTF2E1 GTF2H3 GTF2H5 GTF3C4 GTSE1 GUF1 GUSB GXYLT2 GYG2 H1-0 H1-5 H2AC17 H2AC4 H2AC7 H2AC8 H2AZ2 H2BC11 H2BC13 H2BC3 H2BC5 H3-3B H3-7 H3C1 H3C12 H3C3 H3C7 H4C13 H4C2 H4C3 H4C4 HACD1 HAPLN3 HAS2 HAUS7 HAUS8 HBA1 HBP1 HBS1L HCFC2 HDAC10 HDDC2 HDHD5 HDIP1 HEBP1 HEBP2 HECTD3 HECTD4 HECW1 HEG1 HELLS HENMT1 HERC3 HES7 HEXA HEXB HEXIM1 HID1 HIF1A HILPDA HINT2 HIP1 HIPK1 HIPK2 HIPK3 HIVEP2 HJURP HKDC1 HLA-E HLX HMGB2 HMGCR HMGCS1 HMGN1 HMGN3 HMGN4 HMGN5 HMMR HMOX1 HNRNPA3 HNRNPU HNRNPUL1 HOMER1 HOXA1 HOXA5 HOXB4 HOXC10 HPF1 HPRT1 HPS5 HPSE HS2ST1 HSD17B14 HSD3B7 HSPA13 HSPA14 HSPB8 HSPG2 HYAL1 HYCC1 ICAM3 ID1 ID3 IDH3A IFI27L2 IFI30 IFI6 IFNA13 IFNAR1 IFNGR1 IFRD1 IFT38 IFT70A IFT74 IGF2BP2 IGF2BP3 IGFBP6 IGFBP7 IGFBPL1 IGSF3 IGSF8 IKZF3 IL17RC IL1RAP IL27RA IL6ST ILF3 ILK ILRUN IMPACT INA INF2 INHBB INIP INPPL1 INSIG1 INTS13 INTS2 INTS3 IPO11 IPO13 IPO7 IPO8 IQSEC1 IRF1 IRF2 IRF2BP2 ITGA5 ITGA6 ITGAV ITGB3BP ITGB4 ITGBL1 ITPR2 ITPRIPL2 ITSN2 IVNS1ABP JAK2 JAK3 JARID2 JAZF1 JHY JKAMP JPH3 JUN JUND KANSL2 KAT2A KAT2B KATNA1 KATNAL1 KATNB1 KCNAB2 KCNH2 KCNIP3 KCNJ2 KCNK15 KCNK6 KCTD20 KCTD21 KDELR2 KDELR3 KDM5B KDM6B KDSR KIAA0232 KIAA0513 KIAA0825 KIAA1217 KIAA1549 KICS2 KIF13B KIF15 KIF16B KIF1C KIF22 KIF23 KIF2C KIF3A KIF3B KIF4A KLF11 KLF12 KLF9 KLHDC10 KLHL12 KLHL13 KLHL35 KLHL8 KLRG1 KMT2C KMT2D KMT2E KPNA4 KPNA5 KREMEN1 KRR1 KRT80 KRTAP13-3 L1CAM LACTB LACTB2 LAMA4 LAMA5 LAMB3 LAMC3 LAMP3 LAPTM4A LARP4 LATS2 LCLAT1 LCN2 LCOR LDAH LGALS1 LGALS3BP LGALSL LHFPL2 LHFPL6 LHPP LIAS LIMA1 LIPH LLGL2 LLPH LMBR1L LMBRD1 LMNB1 LOC647264 LOXL2 LPCAT3 LRBA LRCH1 LRP10 LRP11 LRP12 LRPAP1 LRRC41 LRRC58 LRRC8B LRRK1 LRRN2 LSM1 LSM11 LSM14B LSR LSS LURAP1L LY6E LYAR LYPD3 LYRM7 LYSMD2 LYSMD3 LZIC MAB21L3 MAD2L1 MAD2L1BP MAD2L2 MAF1 MAGED2 MAGEF1 MAGT1 MAK MAK16 MALL MAN1A2 MANEA MANEAL MAP1LC3B MAP1S MAP2 MAP2K1 MAP2K6 MAP3K3 MAPK4 MAPK6 MAPKAPK5 MAPKBP1 MAPRE3 MAPT MARK1 MARVELD1 MAST3 MATCAP1 MAVS MBD5 MBNL3 MBOAT2 MCM10 MCM2 MCM9 MCOLN1 MDK MDM2 MDN1 ME1 MEA1 MED1 MED12 MED12L MED14 MED20 MED29 MED8 MEGF9 MEPCE MET METAP2 METRN METTL14 MFAP3 MFAP3L MFAP5 MFSD1 MGA MGAT2 MGME1 MIA3 MICB MID2 MIEF1 MINDY1 MINDY2 MIS18A MITD1 MKI67 MLEC MLF2 MLLT11 MLYCD MMAB MMD MMP28 MMS22L MMUT MN1 MND1 MNS1 MOCOS MOGS MON2 MORC4 MORN2 MOSPD3 MOV10 MPC1 MPDU1 MPLKIP MPND MPP7 MPV17 MR1 MRE11 MREG MRO MRPL1 MRPL34 MRPL39 MRPL42 MRPL45 MRPL47 MRPL54 MRPL58 MRPS16 MRPS17 MRPS18B MRS2 MRTO4 MSMO1 MSRB1 MTAP MTFMT MTRR MUC1 MUC13 MUC3A MVB12A MVP MXD4 MYBL2 MYCBP2 MYD88 MYH10 MYL9 MYO1C MYO5A MYO9B MYPOP MZB1 NAA60 NADSYN1 NAF1 NAGK NANP NAP1L2 NAP1L5 NAPRT NARF NARS2 NAT1 NAT10 NAT9 NAV1 NBDY NBEA NCAPD2 NCAPG NCAPH NCAPH2 NCDN NCEH1 NCF2 NCOA1 NCOA2 NDC80 NDEL1 NDRG1 NDST1 NDUFA8 NDUFAB1 NDUFAF3 NDUFAF4 NDUFV1 NECAB3 NECAP1 NECAP2 NEDD8 NEFH NEIL3 NEMP1 NES NEXN NFATC2IP NFATC3 NFIB NFIX NFKBIZ NFRKB NFX1 NFXL1 NHLRC3 NIBAN1 NIFK NINJ1 NIP7 NIPA1 NIPAL1 NIPAL3 NKAIN1 NLK NMD3 NME4 NMI NMNAT2 NOAZFP NOL11 NOLC1 NOM1 NOMO1 NOP56 NOP58 NPC2 NPLOC4 NPTX1 NPY1R NQO1 NR1H2 NR2C2AP NR4A1 NR4A2 NR4A3 NRAS NRBP1 NRCAM NRG4 NRP1 NRSN2 NSF NSMAF NSMF NSUN5 NUCB1 NUDC NUDCD2 NUDT22 NUF2 NUP107 NUP133 NUP37 NUP42 NUP43 NUP50 NUP85 NUSAP1 NXF1 OARD1 OASL OCA2 OGDH OLFM2 ONECUT2 OPA1 OR11H6 OR1E1 OR8B8 ORAI3 ORC5 ORC6 ORMDL2 OS9 OSTC OSTF1 OSTM1 OXCT1 OXSR1 P2RY6 P4HB P4HTM PACC1 PAK2 PALB2 PAN2 PANX1 PAPOLA PAPSS2 PARP4 PARP8 PARP9 PATJ PAX6 PBK PBRM1 PBX2 PC PCBP4 PCCA PCDHB14 PCDHB15 PCDHB2 PCDHGB1 PCGF2 PCGF3 PCGF6 PCIF1 PCLAF PCNX3 PCSK9 PCYOX1 PCYT1A PDCD7 PDE10A PDE6D PDE7B PDE8A PDGFRL PDK4 PDZK1IP1 PEG10 PELI1 PER2 PER3 PERP PEX6 PEX7 PFKFB2 PFKL PFN2 PGGT1B PGM1 PHF14 PHF21A PHF6 PHKG2 PHLDA1 PHOSPHO1 PHOSPHO2 PI3 PI4KB PIAS1 PIAS3 PIBF1 PICALM PIERCE1 PIGB PIGBOS1 PIGN PIGT PIGW PIGX PIK3AP1 PIK3C2B PIK3R1 PIK3R2 PINX1 PIP4P2 PITHD1 PITPNC1 PITX1 PLA2G12A PLA2G4A PLAAT3 PLBD2 PLCD3 PLCXD1 PLD1 PLD3 PLD6 PLEKHA1 PLEKHA2 PLEKHA8 PLEKHG1 PLEKHH1 PLIN2 PLK2 PLK4 PLLP PLOD1 PLP1 PLPP1 PLPP5 PLPPR2 PM20D2 PMP22 PMS1 PMS2 PNPLA8 PNRC1 PODXL POLA2 POLD2 POLD3 POLD4 POLE4 POLI POLM POLQ POLR1C POLR1G POLR2D POLR2K POLRMT POMGNT2 POMK POPDC1 PORCN POU2AF2 PPARA PPARG PPAT PPEF1 PPFIA1 PPIL1 PPIL2 PPIP5K2 PPM1B PPM1H PPM1K PPP1CA PPP1R1A PPP2R1B PPP2R2A PPP2R2B PPP2R2C PPP2R3C PPP2R5D PPP3CA PPP6R2 PPT2 PRAF2 PRAME PRC1 PRDM1 PRDM4 PRDX3 PRDX4 PREP PRIM1 PRIMPOL PRKAA2 PRKAB1 PRKAB2 PRKCQ PRMT1 PRMT9 PRODH PRPF3 PRPF40A PRR14 PRR3 PRR5 PRRC1 PRSS21 PRSS23 PRXL2C PSAP PSIP1 PSKH1 PSMA2 PSMC4 PSMG3 PSORS1C1 PSPC1 PSTPIP2 PTAR1 PTCH1 PTGS2 PTH1R PTPN11 PTPN13 PTPN14 PTPRF PTPRM PTRH2 PTX3 PUM2 PURB PUS10 PUS7 PWP1 PXDC1 PXK PXYLP1 PYM1 PYROXD1 QNG1 QPRT QSOX1 QSOX2 QTGAL QTRT2 R3HDM2 RAB11FIP1 RAB13 RAB15 RAB1A RAB27A RAB29 RAB30 RAB34 RAB3D RAB3GAP1 RAB42 RAB6B RAB8B RABAC1 RABEPK RAC1 RAD50 RAD51C RAD54L RADX RAE1 RAF1 RANBP9 RANGRF RAP1GAP2 RAP2A RAPGEF1 RAPH1 RASA3 RASGEF1A RASGRP3 RASL11A RASSF2 RASSF4 RAVER2 RBBP8 RBM14 RBM17 RBM4 RBM8A RBMS2 RBMX RBP4 RBPMS2 RC3H2 RCC1 RCC2 RCN3 RCOR1 RDH10 RDM1 RECK REPS2 RERG RFC2 RFC3 RFC4 RFC5 RFK RFT1 RFX7 RGP1 RGS12 RHBDF2 RHOBTB3 RHOF RHOT1 RHPN2 RIC1 RIDA RIGI RILPL1 RIT1 RNASEH2A RNASEH2B RNASET2 RNF13 RNF138 RNF141 RNF150 RNF157 RNF182 RNFT1 RNFT2 ROR2 RPA2 RPE RPIA RPL22 RPL26 RPL31 RPL34 RPL7 RPL7L1 RPN2 RPP25 RPRD1B RPRM RPS15A RPS20 RPS4X RPS6KB2 RPS6KC1 RRAGA RRAS RRM2 RRP1 RRP1B RRP9 RRS1 RSAD1 RSRC1 RTKN RTKN2 RTN4 RTN4IP1 RTN4RL1 RUBCN RUMY1 RUNDC3B RUSC2 RUVBL1 RWDD2B S1PR3 SAMD11 SAMD9 SAMD9L SAMHD1 SAT1 SAT2 SATB1 SATB2 SAV1 SBF2 SCD5 SCIN SCMH1 SCP2 SCRN1 SDC2 SDC3 SDC4 SDCCAG8 SDF2 SDF2L1 SDHAF3 SEC14L1 SEC24A SEC24C SEC24D SEC31A SECISBP2L SECTM1 SEL1L3 SELENBP1 SELENON SEMA3B SEMA3F SEMA6D SEMA7A SENP7 SEPHS1 SERINC3 SERP1 SERPINB5 SERPINE2 SERPINH1 SESN2 SESN3 SETD5 SEZ6L2 SF3A3 SF3B3 SFT2D2 SFXN1 SFXN2 SFXN3 SGCE SGF29 SGMS1 SGPL1 SGTA SGTB SH2B2 SH3BGRL SH3BGRL3 SH3KBP1 SH3RF1 SHANK3 SHROOM3 SIAE SIDT1 SIDT2 SIK2 SIKE1 SIL1 SINHCAF SIRPA SIRT2 SIRT5 SKA3 SKIC2 SKP2 SLAIN2 SLC10A3 SLC12A3 SLC16A10 SLC16A13 SLC16A3 SLC16A5 SLC16A7 SLC18B1 SLC1A1 SLC1A5 SLC22A15 SLC22A3 SLC22A4 SLC25A12 SLC25A16 SLC25A19 SLC25A21 SLC25A22 SLC25A23 SLC25A24 SLC25A35 SLC25A36 SLC27A2 SLC27A4 SLC29A3 SLC30A9 SLC31A1 SLC35A3 SLC35A5 SLC35B1 SLC35B2 SLC35C1 SLC35D1 SLC35D2 SLC35E1 SLC35F2 SLC37A3 SLC37A4 SLC38A12 SLC38A3 SLC38A6 SLC38A7 SLC39A11 SLC39A6 SLC39A7 SLC39A8 SLC43A3 SLC4A7 SLC6A6 SLC7A11 SLC7A2 SLC7A6OS SLC7A8 SLC9A1 SLC9A6 SLCO5A1 SLFN12 SLITRK5 SLMAP SLPI SLU7 SMAD4 SMAD5 SMAP2 SMARCC1 SMARCD1 SMARCD3 SMG7 SMG9 SMIM10 SMIM13 SMIM19 SMNDC1 SMPDL3A SMPDL3B SMURF1 SNAP25 SNAPC1 SNAPC3 SNN SNRNP40 SNRPD1 SNRPG SNTB2 SNUPN SNX25 SNX29 SNX3 SOAT1 SOBP SOCS3 SP110 SPA17 SPACA9 SPATA2 SPC24 SPC25 SPDL1 SPINK13 SPINK5 SPPL2B SPPL3 SPRING1 SPRY2 SPRYD3 SQOR SRCAP SRD5A3 SREBF1 SREBF2 SRGAP1 SRGN SRPX SRR SRSF9 SSB SSBP2 SSR4 ST6GALNAC4 STAM2 STARD10 STARD3 STAT2 STK10 STMN1 STMP1 STN1 STOM STOX2 STPG1 STRADB STRN STT3A STT3B STX17 STX5 STXBP1 STXBP2 STXBP5 SULF2 SUMF1 SUMF2 SUPT16H SUPT4H1 SUPT6H SUPV3L1 SURF4 SUSD2 SUSD5 SUV39H2 SUZ12 SVBP SVIL SVIP SWI5 SYNJ1 SYNJ2 SYNM SYPL2 SYVN1 TADA3 TAF10 TAF13 TAF15 TAF1A TAF2 TAF5 TAMM41 TANC2 TANK TAOK3 TARS3 TBC1D10A TBC1D16 TBC1D22B TBC1D23 TBC1D24 TBC1D2B TBC1D32 TBC1D5 TBC1D8B TBCD TBCEL TBL1XR1 TCERG1 TCOF1 TCP11L2 TDRD7 TEAD2 TECR TELO2 TENT5A TES TESK1 TET2 TEX264 TEX9 TFAM TFB1M TGFB1 TGFB1I1 TGFBI TGFBR1 TGFBR2 TGIF2 TGM2 THBS1 THG1L THNSL1 THOC1 THRSP THTPA TICRR TIMP1 TINF2 TIPIN TJP2 TJP3 TKFC TKT TLCD1 TLCD2 TLCD4 TLE4 TLL1 TLR3 TLR6 TM4SF4 TM7SF2 TM7SF3 TM9SF4 TMC5 TMCO1 TMED7 TMED8 TMEM106A TMEM120A TMEM127 TMEM128 TMEM131 TMEM135 TMEM141 TMEM143 TMEM14A TMEM161B TMEM170A TMEM170B TMEM187 TMEM209 TMEM214 TMEM217 TMEM230 TMEM245 TMEM263 TMEM267 TMEM35B TMEM37 TMEM39A TMEM41A TMEM42 TMEM45A TMEM47 TMEM63A TMEM64 TMEM65 TMEM68 TMEM79 TMEM87B TMF1 TMLHE TMOD2 TMPPE TMT1A TMTC1 TMX3 TNFAIP3 TNFRSF10B TNFRSF1A TNFSF10 TNIK TNNC1 TNNT1 TNPO2 TNRC6B TOB1 TOB2 TOM1 TOMM22 TOMM40L TOX4 TP53 TP53INP2 TPD52L2 TPMT TPRKB TPST1 TPT1 TPX2 TRAF7 TRAK2 TRANK1 TRAPPC1 TRAPPC14 TRERF1 TRIM14 TRIM2 TRIM29 TRIM3 TRIM31 TRIM37 TRIM41 TRIM43 TRIM59 TRIM66 TRIP10 TRIP13 TRIQK TRIT1 TRMT1 TSACC TSC1 TSC2 TSEN15 TSHZ2 TSLIG3A TSLIG3B TSN TSNAX TSPAN1 TSPAN13 TSPAN15 TSPAN17 TSPAN18 TSPAN33 TSPAN5 TSPAN7 TSPAN8 TSPYL2 TTC23 TTC39A TTC7A TTL TTLL7 TTPAL TTYH2 TTYH3 TUB TUBB4A TUBG2 TUBGCP5 TUFT1 TUG1 TWIST2 TXNDC11 TXNDC15 TXNDC9 TXNIP TXNL4A TYMP UACA UAP1L1 UBA2 UBC UBE2C UBE2D1 UBE2D4 UBE2G2 UBE2J1 UBE2L6 UBE2T UBE2V1 UBE3A UBE4A UBR3 UBXN4 UBXN7 UCP2 UGCG UGT2A1 UHRF1 UHRF2 UIMC1 ULBP3 UMPS UNC13D UNC45A UNG UPF3A UPF3B UQCC2 UQCR10 USF3 USP12 USP16 USP2 USP27X USP38 USP46 USP8 UTP15 UTP23 UTP25 UTRN VAMP2 VANGL1 VGLL3 VLDLR VPS39 VPS41 VPS51 VPS53 VPS54 VTN WASF1 WASHC4 WBP4 WDFY1 WDR11 WDR5B WDR89 WFS1 WHR1 WIPF2 WIPI1 WNK1 WRN WSB1 WSB2 WTAP WWC1 WWC2 XK XPC XRCC2 XXYLT1 YIPF2 YIPF3 YKT6 YPEL5 YTHDF3 YWHAH ZBED6 ZBTB20 ZBTB44 ZBTB47 ZBTB7C ZC3H8 ZCCHC14 ZCCHC2 ZCCHC3 ZDHHC14 ZDHHC16 ZDHHC2 ZDHHC20 ZDHHC4 ZEB2 ZER1 ZFAND5 ZFHX3 ZFP36L2 ZFP62 ZFX ZHX2 ZKSCAN1 ZMIZ1 ZMPSTE24 ZMYM1 ZMYM3 ZNF114 ZNF138 ZNF165 ZNF180 ZNF184 ZNF195 ZNF197 ZNF219 ZNF227 ZNF260 ZNF264 ZNF266 ZNF267 ZNF268 ZNF275 ZNF277 ZNF283 ZNF284 ZNF286A ZNF318 ZNF32 ZNF331 ZNF35 ZNF384 ZNF385A ZNF391 ZNF41 ZNF432 ZNF462 ZNF467 ZNF468 ZNF480 ZNF514 ZNF527 ZNF562 ZNF584 ZNF585B ZNF605 ZNF609 ZNF614 ZNF618 ZNF654 ZNF671 ZNF678 ZNF70 ZNF76 ZNF768 ZNF770 ZNF780A ZNF780B ZNF804A ZNF808 ZNF81 ZNF827 ZNF83 ZNF836 ZNF84 ZNF883 ZNF92 ZRANB3 ZSWIM4 ZSWIM5 ZWINT ZXDB ZYG11B
